Paper: PMC6093911
Source: Rummagene, which extracts columns of genes from supplementary tables. Genes are given as human symbols even where the study used another organism, and not in the table's order.

Column: 41467_2018_5506_MOESM5_ESM.xlsx-Genes_removed-Gene
Caption: Supplementary Data 3
Genes (246): AATF, ABLIM2, ABTB3, ACACA, ACACB, ACOX3, ACP6, ADAMTSL4, AFAP1, ALDH1L2, ALKBH2, ANAPC7, ANKRD13A, ANKRD34A, ANKRD35, ANP32E, ANXA9, APH1A, APPL2, ARHGAP23, ARNT, ARPC3, ASCL4, ATP2A2, BCL9, BLOC1S4, BOD1L1, BOLA1, BST1, C12orf75, C12orf76, C17orf78, C1QTNF7, C1orf54, CA14, CC2D2A, CCDC63, CCL3, CCL3L3, CCL4, CCL4L2, CD160, CD38, CERS2, CFAP184, CHD1L, CIART, CISD3, CKAP4, CLNK, CMKLR1, CORO1C, CPEB2, CPZ, CRY1, CTSK, CTSS, CWC25, DAO, DDX52, DEFB131A, DHRS11, DRD5, DUSP14, ECM1, ENSA, EPOP, FAM216A, FAM222A, FBXL5, FCGR1A, FGFBP1, FGFBP2, FICD, FMO5, FOXN4, GGNBP2, GIT2, GJA5, GJA8, GLTP, GOLPH3L, GPHRA, GPHRB, GPN3, GPR179, GPR78, GRPEL1, H2AC18, H2AC19, H2AC20, H2AC21, H2BC18, H2BC21, H3C13, H3C14, H3C15, H4C14, H4C15, HJV, HMX1, HNF1B, HORMAD1, HS3ST1, HTRA3, HVCN1, IFT81, ISCU, ITGA10, KCTD10, KIAA0232, LASP1, LDB2, LHX1, LIX1L, MAN2B2, MCL1, MINDY1, MLLT6, MMAB, MRFAP1, MRFAP1L1, MRM1, MRPL45, MRPS21, MTERF2, MTMR11, MVK, MYL2, MYO19, MYO1H, NBPF10, NBPF11, NBPF12, NBPF14, NBPF15, NBPF20, NBPF8, NBPF9, NKX3-2, NOPCHAP1, NUAK1, NUDT17, OTUD7B, PCGF2, PDE4DIP, PDZK1, PEX11B, PIAS3, PIGW, PIP4K2B, PLEKHO1, POLR3B, POLR3C, POLR3GL, PPIAL4A, PPIAL4D, PPIAL4E, PPIAL4F, PPP1CC, PPP2R2C, PPTC7, PRDM4, PRKAB2, PROM1, PRPF3, PRUNE1, PSAPL1, PSMB3, PWP1, QDPR, RAB28, RAD9B, RBM8A, RFX4, RIC8B, RNF115, RPL23, RPRD2, S100P, SART3, SEC22B, SELPLG, SETDB1, SF3B4, SH3TC1, SLC2A9, SLC41A2, SOCS7, SORCS2, SPMAP1, SRCIN1, SSH1, SV2A, SVOP, SYNRG, TADA2A, TADA2B, TAPT1, TARS2, TBC1D14, TBC1D3, TBC1D3B, TBC1D3C, TBC1D3F, TBC1D3H, TBC1D3K, TBC1D3L, TCHP, TCP11L2, TCTN1, TMEM119, TMEM263, TRMT44, TRPV4, TXNIP, UBE3B, UNG, USP17L10, USP17L11, USP17L12, USP17L13, USP17L15, USP17L17, USP17L18, USP17L19, USP17L20, USP17L21, USP17L22, USP17L24, USP17L25, USP17L26, USP17L27, USP17L28, USP17L29, USP17L30, USP17L5, USP30, VPS29, VPS45, WASHC4, WDR1, WSCD2, ZBED11, ZNF518B, ZNHIT3

Column: 41467_2018_5506_MOESM12_ESM.xlsx-SuppData10_PSODs-Gene
Caption: “potential gene dependency” in this cancer type. Genes that were “potential gene dependencies” in ≥**10**  Supplementary Data10
Genes (208): ABCF1, ABHD17A, AFG3L2, AK2, ALAS1, ALG13, ANAPC1, AQR, ARPC4, ATIC, ATP1B3, ATP5F1D, ATP5F1E, ATP5PD, ATP6V1A, BATF, BRIX1, BTF3, CAMLG, CCND2, CCT7, CDC73, CDK12, CENPA, CENPO, CEP85, CFLAR, CHCHD1, CHD4, CLNS1A, CLP1, CLTC, CNOT1, COA6, COPS2, COQ2, CTC1, CTR9, CYC1, DDX23, DDX54, DHX37, DNAJC17, DNTTIP2, DOHH, DOLK, EARS2, EEF1A1, EEF1G, EFTUD2, EIF3C, EIF3CL, EIF3E, EIF4G1, ELAC2, ELAVL1, ELL, ELP2, EP300, ERCC2, ESF1, EXOSC6, EXOSC9, FAM50A, FARS2, FAU, FDXR, FNBP4, FTSJ3, G6PD, GART, GBF1, GEMIN8, GFPT1, GLRX5, GNG5, GNL3L, GOSR2, GPN1, GTF2H1, HEMK2, HIRA, HMGCR, HSPA14, IDH3A, ILF2, INTS1, INTS11, INTS14, INTS5, IPPK, IRF4, ISY1, ITPK1, LIN52, LIPT1, LRRC37A, LRRC37A3, LSM12, LUC7L3, MARCHF5, MAU2, MCL1, MDM2, MEN1, MIS18BP1, MMS19, MRPL15, MRPL17, MRPL41, MRPL44, MRPS34, MRPS7, MTHFD1, MVD, MYB, MYBBP1A, NAPA, NAT10, NCAPD2, NDC1, NDUFA1, NDUFB10, NDUFB4, NDUFB7, NDUFS1, NDUFS2, NDUFV1, NHP2, NSL1, OGT, PAFAH1B1, PGK1, PHF5A, PLK4, PMF1-BGLAP, PNPT1, POP1, POT1, PPCS, PPP1R15B, PRMT5, PRORP, PSMG3, PTCD3, QRSL1, RABGGTA, RAD1, RAD51C, RBFA, RBM17, RCL1, RNPC3, RPE, RPP25L, RPP30, RPRD1B, RPSA, RRN3, RRP15, RTCB, RTEL1, SAE1, SAMM50, SEPHS2, SETDB1, SINHCAF, SLC2A1, SMARCA5, SMARCD1, SMG1, SMG5, SNRPD2, SRBD1, STX4, SUPT4H1, SUPT5H, TAF6, TAF6L, TAF7, TBCD, TBCE, TELO2, THOC6, TIMELESS, TOMM20, TOP3A, TPR, TRAPPC11, TRIM43, TRRAP, TSLIG1, TTI1, TUFM, UBAP1, UBE2T, URI1, USP39, VMP1, VPS13D, VPS52, WDR36, XPO1, YJU2, YRDC, ZCRB1, ZNF626, ZRSR2

Column: 41467_2018_5506_MOESM17_ESM.xlsx-SuppData15-Antibodies-Supplementary_Data_15_List_of_antibodies_used_in_this_study
Caption: detected following overnight incubation at 4 °C, using primary antibodies listed in Supplementary Data **15**  Supplementary Data 15
Genes (9): BCL2L1, CASP8, CCND2, GAPDH, IKBKG, IRF4, MDM2, NFKB1, RELA

Column: 41467_2018_5506_MOESM11_ESM.xlsx-SuppData9Housekeeping-Gene
Caption: false negatives and flag 1050 genes as housekeeping genes (Fig. 2b and Supplementary Data **9**)  Supplementary Data 9
Genes (1037): AAMP, AARS1, AASDHPPT, ABCB7, ABCE1, ABT1, ACO2, ACTL6A, ACTR10, ACTR2, ACTR6, ADSL, AFG2A, AFG2B, AGAP4, AGAP5, AGAP6, AGAP9, AHCTF1, AHCY, AIFM1, AIRIM, AK6, ALDOA, ALG1, ALG2, ANAPC11, ANAPC2, ANAPC4, ANAPC5, ANKLE2, ANKRD20A1, AP2M1, AP2S1, ARCN1, ARFRP1, ARIH1, ARL2, ARMC7, ASH2L, ATP1A1, ATP5F1A, ATP5F1B, ATP5MF, ATP5PB, ATP6AP1, ATP6AP2, ATP6V0B, ATP6V0C, ATP6V0D1, ATP6V1B2, ATP6V1H, AURKA, AURKB, BANF1, BANP, BCAS2, BCL2L2-PABPN1, BIRC5, BMS1, BORA, BRD4, BRF1, BRF2, BUB1B, BUB3, BUD31, CAD, CAPZB, CARS1, CCDC59, CCNA2, CCNH, CCT2, CCT3, CCT4, CCT5, CCT6A, CCT8, CDAN1, CDC123, CDC16, CDC20, CDC23, CDC27, CDC37, CDC45, CDC5L, CDC7, CDCA8, CDIPT, CDK1, CDK9, CDT1, CEBPZ, CENATAC, CENPK, CENPL, CENPM, CENPN, CENPW, CFAP298, CFL1, CHAF1B, CHEK1, CHERP, CHMP2A, CHMP4B, CHMP6, CHMP7, CHORDC1, CIAO1, CIAO2B, CIAO3, CKAP5, CMPK1, CMTR1, CNOT3, COASY, COG4, COPA, COPB1, COPB2, COPE, COPS3, COPS4, COPS5, COPS6, COX15, COX17, COX4I1, CPSF2, CPSF3, CPSF4, CPSF6, CRCP, CRNKL1, CSE1L, CSTF1, CSTF3, CTAGE4, CTCF, CTDP1, CTNNBL1, CTU2, CUL1, CUL2, CWC22, CYCS, DAD1, DAP3, DARS1, DARS2, DBR1, DCPS, DCTN5, DDB1, DDOST, DDX10, DDX18, DDX20, DDX21, DDX24, DDX27, DDX41, DDX42, DDX46, DDX47, DDX49, DDX55, DDX56, DDX59, DENR, DGCR8, DHDDS, DHFR, DHODH, DHPS, DHX15, DHX33, DHX36, DHX8, DHX9, DIMT1, DIS3, DKC1, DMAP1, DNAJA3, DNAJC11, DNAJC8, DNLZ, DNM2, DONSON, DPAGT1, DPH3, DROSHA, DTL, DTYMK, DUT, DYNC1H1, DYNC1I2, E4F1, EBNA1BP2, ECD, ECT2, EEF1B2, EEF2, EIF1, EIF1AX, EIF2B1, EIF2B2, EIF2B3, EIF2B4, EIF2B5, EIF2S1, EIF2S2, EIF2S3, EIF3A, EIF3B, EIF3D, EIF3F, EIF3G, EIF3I, EIF4A1, EIF4A3, EIF4E, EIF5, EIF6, ELOB, ELOC, ELP1, ELP3, ELP5, ELP6, EMC1, EMC6, ENO1, EP400, EPRS1, ERCC3, ERH, ESPL1, ETF1, EWSR1, EXOC3, EXOSC10, EXOSC2, EXOSC4, EXOSC5, EXOSC7, EXOSC8, F8A1, FAM25C, FAM25G, FAM86B1, FARSA, FARSB, FBL, FCF1, FDX2, FEN1, FNTB, FOXD4L3, FOXD4L4, FOXD4L6, FPGS, FXN, GABPA, GAPDH, GCN1, GEMIN5, GEMIN6, GET3, GFER, GFM1, GGPS1, GGTLC2, GINS1, GINS2, GINS3, GINS4, GLE1, GMPPB, GMPS, GNB1L, GNL2, GNL3, GOLGA6A, GOLGA6C, GOLGA6D, GOLGA6L1, GOLGA6L10, GOLGA6L6, GOLGA6L9, GOLGA8O, GPKOW, GPN2, GPS1, GRWD1, GTF2A2, GTF2B, GTF2H2, GTF2H2C, GTF2H3, GTF3C1, GTF3C3, GTF3C4, GTF3C5, GTF3C6, GTPBP4, GUK1, H2AC13, H2AC14, H3-3A, HARS1, HAUS1, HAUS3, HAUS4, HAUS5, HAUS7, HAUS8, HCFC1, HDAC3, HEATR1, HINFP, HMGA1, HMGB1, HMGCS1, HNRNPC, HNRNPH1, HNRNPK, HNRNPL, HNRNPU, HSCB, HSD17B10, HSPA5, HSPA8, HSPA9, HSPD1, HSPE1, HTATSF1, HUS1, HUWE1, HYOU1, HYPK, IARS1, IARS2, IGBP1, IK, IMP3, IMP4, IMPDH2, INCENP, INTS13, INTS15, INTS2, INTS3, INTS8, INTS9, IPO11, IPO13, IPO9, ISCA2, ISG20L2, KANSL1, KANSL2, KANSL3, KARS1, KAT8, KDM8, KIF11, KIF23, KIN, KNL1, KPNB1, KRR1, KTI12, LARS1, LARS2, LAS1L, LETM1, LONP1, LRPPRC, LRR1, LSM11, LSM2, LSM3, LSM4, LSM7, LTO1, LTV1, MAD2L1, MAD2L2, MAK16, MARS2, MASTL, MAT2A, MCM2, MCM3, MCM3AP, MCM4, MCM5, MCM6, MCM7, MDN1, MED10, MED11, MED12, MED14, MED17, MED19, MED21, MED30, MED4, MED7, MED8, MED9, MEPCE, METTL1, METTL14, METTL16, METTL3, MFAP1, MFN2, MIOS, MIS18A, MMGT1, MMS22L, MNAT1, MOCS3, MRPL10, MRPL12, MRPL18, MRPL21, MRPL3, MRPL33, MRPL34, MRPL38, MRPL39, MRPL4, MRPL47, MRPL53, MRPS10, MRPS12, MRPS14, MRPS16, MRPS18A, MRPS18B, MRPS2, MRPS21, MRPS23, MRPS24, MRPS6, MSTO1, MTG1, MTG2, MTOR, MTREX, MYBL2, MYC, NAA10, NAA15, NAA20, NAA25, NAA30, NAA50, NAE1, NARS1, NARS2, NCAPD3, NCAPG, NCAPG2, NCAPH, NCBP1, NCBP2, NDC80, NDOR1, NDUFAB1, NDUFS5, NEDD1, NEDD8, NELFA, NELFB, NELFCD, NFS1, NFYC, NGDN, NIP7, NIPBL, NKAP, NLE1, NMD3, NMT1, NOB1, NOC4L, NOL10, NOL12, NOL6, NOL8, NOL9, NOM1, NOP10, NOP14, NOP16, NOP2, NOP56, NOP58, NOP9, NPAT, NPIPA1, NPIPA2, NPIPB5, NPLOC4, NPM1, NRBP1, NRDE2, NRF1, NSF, NSMCE1, NSMCE3, NSUN4, NUBP1, NUCLEOLIN, NUDT21, NUF2, NUP155, NUP160, NUP43, NUP62, NUP85, NUP93, NUS1, NUTF2, NVL, NXF1, OIP5, ORC1, ORC6, OSGEP, PABPC1, PABPN1, PAK1IP1, PAM16, PCBP1, PCBP2, PCF11, PCID2, PCNA, PDCD11, PDCD2, PDPK1, PDRG1, PELO, PES1, PFAS, PFDN2, PFDN6, PFN1, PGAM1, PGD, PGS1, PHAX, PHB1, PHB2, PKM, PKMYT1, PLGLB1, PLK1, PMPCA, PMPCB, PNKP, PNO1, POLA1, POLD1, POLD2, POLD3, POLE, POLE2, POLR1A, POLR1B, POLR1C, POLR1E, POLR1F, POLR1H, POLR2A, POLR2B, POLR2C, POLR2D, POLR2E, POLR2F, POLR2G, POLR2H, POLR2I, POLR2J, POLR2J2, POLR2J3, POLR2K, POLR2L, POLR3A, POLR3H, POLR3K, POP5, POP7, POTEB2, POTEG, POTEJ, POTEM, PPAN, PPAN-P2RY11, PPIAL4C, PPIAL4G, PPIH, PPIL1, PPIL2, PPIL4, PPP1CB, PPP1R10, PPP1R12A, PPP1R8, PPP2CA, PPP2R1A, PPP4C, PPP4R2, PPWD1, PRC1, PREB, PRELID1, PRELID3B, PRIM1, PRMT1, PRPF19, PRPF3, PRPF31, PRPF38A, PRPF38B, PRPF4, PRPF40A, PRPF6, PRPF8, PSMA1, PSMA3, PSMA4, PSMA5, PSMA6, PSMA7, PSMB1, PSMB2, PSMB4, PSMB5, PSMB7, PSMC1, PSMC2, PSMC3, PSMC4, PSMC5, PSMC6, PSMD1, PSMD12, PSMD14, PSMD2, PSMD3, PSMD4, PSMD6, PSMD7, PSMD8, PSMG4, PTCD1, PTMA, PTPA, PTPMT1, PTPN23, PUF60, PWP2, RABGGTB, RACK1, RAD21, RAD51, RAD9A, RAE1, RAN, RANGAP1, RARS2, RBBP4, RBBP5, RBBP6, RBM14, RBM14-RBM4, RBM25, RBM39, RBMX, RBX1, RCC1, RFC2, RFC3, RFC4, RFC5, RFK, RGPD5, RGPD6, RIOK1, RMP64, RNF113A, RNGTT, RNMT, RNPS1, ROMO1, RPA1, RPA2, RPA3, RPAIN, RPAP2, RPF2, RPL10, RPL11, RPL12, RPL13, RPL13A, RPL14, RPL15, RPL17, RPL17-C18orf32, RPL18, RPL18A, RPL19, RPL23A, RPL24, RPL26, RPL27, RPL27A, RPL28, RPL29, RPL3, RPL30, RPL31, RPL32, RPL34, RPL35, RPL35A, RPL36, RPL36AL, RPL37, RPL37A, RPL38, RPL4, RPL5, RPL6, RPL7, RPL7A, RPL7L1, RPL8, RPL9, RPLP0, RPLP1, RPLP2, RPN1, RPN2, RPP14, RPP21, RPP38, RPS10, RPS11, RPS12, RPS13, RPS14, RPS15, RPS15A, RPS16, RPS17, RPS18, RPS19, RPS20, RPS21, RPS23, RPS24, RPS25, RPS27A, RPS28, RPS29, RPS3, RPS3A, RPS4X, RPS5, RPS6, RPS7, RPS8, RPS9, RPTOR, RPUSD4, RRM1, RRM2, RRP9, RRS1, RSL1D1, RSL24D1, RTF1, RTF2, RUVBL1, RUVBL2, SACM1L, SAP18, SAP30BP, SARS2, SASS6, SBDS, SBNO1, SDAD1, SDHA, SDHC, SDHD, SEC13, SEC61A1, SEH1L, SENP6, SETD1A, SF1, SF3A1, SF3A2, SF3A3, SF3B1, SF3B2, SF3B3, SF3B5, SFPQ, SGF29, SHQ1, SIN3A, SKP1, SLC7A6OS, SMARCB1, SMC1A, SMC2, SMC3, SMC4, SMC5, SMC6, SMG7, SMN1, SMN2, SMNDC1, SMU1, SNAPC2, SNF8, SNIP1, SNRNP200, SNRNP25, SNRNP27, SNRNP35, SNRNP40, SNRNP70, SNRPA1, SNRPB, SNRPC, SNRPD1, SNRPD3, SNRPE, SNRPF, SNRPG, SNU13, SNUPN, SNW1, SOD1, SOD2, SON, SPATA31A1, SPATA31A3, SPATA31A5, SPATA31A7, SPC24, SPC25, SPDL1, SPDYE1, SPDYE2, SPDYE2B, SRP14, SRP19, SRP54, SRP9, SRSF1, SRSF10, SRSF11, SRSF2, SRSF3, SRSF6, SRSF7, SS18L2, SSRP1, SSU72, STIL, STRAP, SUDS3, SUMO2, SUPT16H, SUPT6H, SUPV3L1, SYMPK, SYS1, TAF1, TAF1B, TAF1C, TAF2, TAF5, TAF8, TAMM41, TANGO6, TARDBP, TARS2, TBCA, TBCC, TBL3, TCP1, TEDC1, TEFM, TFAM, TFRC, THAP1, THAP11, THG1L, THOC3, THOC5, TICRR, TIMM10, TIMM13, TIMM23, TIMM29, TINF2, TKT, TMA16, TMED2, TMEM258, TMX2, TNPO3, TOMM22, TOMM40, TONSL, TOP2A, TP53RK, TP53TG3, TPI1, TPT1, TPX2, TRAIP, TRAPPC1, TRAPPC3, TRAPPC4, TRAPPC8, TRIAP1, TRIM49, TRIM49C, TRIR, TRMT112, TRMT5, TRNT1, TSEN54, TSR1, TSR2, TTC27, TUBA1B, TUBB, TUBG1, TUBGCP3, TUBGCP4, TUBGCP6, TUT1, TXN, U2AF1, U2AF2, UBA1, UBA2, UBA3, UBA52, UBE2I, UBE2M, UBE2N, UBL5, UBR4, UFD1, UPF1, UQCRC1, URB1, UROD, USP5, USPL1, UTP14A, UTP15, UTP18, UTP20, UTP25, UTP3, UTP4, UXT, VARS1, VARS2, VCP, VMA12, VMA22, VPS25, VPS28, VPS33A, VPS51, VPS72, WARS2, WDHD1, WDR12, WDR18, WDR24, WDR3, WDR33, WDR43, WDR55, WDR7, WDR70, WDR74, WDR75, WDR77, WDR82, WDR83, WEE1, XAB2, XPO5, XRCC5, XRCC6, XRN1, YARS1, YARS2, YBX1, YEATS4, YJU2B, YKT6, ZMAT5, ZNF574, ZNF676, ZNF830, ZNG1A, ZNG1B, ZNG1E, ZNG1F, ZNHIT2
